Paper: PMC5627975
Source: Rummagene, which extracts columns of genes from supplementary tables. Genes are given as human symbols even where the study used another organism, and not in the table's order.

Column: v1.xml-Table_2-Gene_Symbol
Genes (16): COL11A1, ITGA5, MMP9, TIMP2, SPP1, COL7A1, FN1, COL6A1, ICAM1, CCN2, ITGA1, TIMP1, COL5A1, ADAMTS1, ITGAM, THBS1

Column: v1.xml-Table_3-Gene_Symbol
Genes (5): TGFBI, LAMB1, CTNND1, ITGA3, CDH1
